Paper: PMC4890244
Source: Rummagene, which extracts columns of genes from supplementary tables. Genes are given as human symbols even where the study used another organism, and not in the table's order.

Column: 12967_2016_Article_871.nxml--Gene_name
Caption: of MR patients with heart failure (n = 5) to normal controls (n = **3**)  Selected signature mRNA expression of the PPAR signaling pathway through PCR assay in the left atria of mitral regurgitation patients with heart failure vs. normal controlLipid metabolismAPOA1HMGCS2ACADMFABP3ETFDHMLYCDECH1CPT1BCPT2SLC27A6ACAA2EHHADHSLC27A1ACSL3CPT1APLTPCoactivatorSMARCD3PPARGC1BSignaling and stimulation of insulinSORBS1Transcription factorPPARAKLF10Mediating protein–protein interactionsFGRAdipocyte differentiationMMP9
Genes (22): CPT1A SORBS1 EHHADH CPT1B FABP3 SLC27A6 HMGCS2 MLYCD MMP9 PLTP SMARCD3 PPARGC1B RPLP0 PPARA APOA1 KLF10 ETFDH ACAA2 CPT2 ECH1 SLC27A1 ACADM

Column: 12967_2016_Article_871.nxml--Symbol
Genes (23): ECH1 PPARA PPARGC1B ACAA2 CPT2 HMGCS2 ACSL3 ACADM FGR PLTP EHHADH MMP9 KLF10 SMARCD3 SLC27A6 MLYCD CPT1B APOA1 CPT1A FABP3 SLC27A1 SORBS1 ETFDH
